Paper: PMC10986641
Source: Rummagene, which extracts columns of genes from supplementary tables. Genes are given as human symbols even where the study used another organism, and not in the table's order.

Column: TAN-102-28-s005.docx-2-HLA-A_1; TAN-102-28-s005.docx-2-HLA-A_2; TAN-102-28-s005.docx-2-HLA-A_3; TAN-102-28-s005.docx-2-HLA-A_4; TAN-102-28-s005.docx-2-HLA-A_5; and 1 more
Genes (16): HLA-DQA1, HLA-DPB1, HLA-DRB3, HLA-DOB, HLA-E, HLA-DRB1, HLA-DMA, HLA-DRA, HLA-B, HLA-DPA1, HLA-DMB, HLA-DRB4, HLA-DOA, HLA-DQB1, HLA-G, HLA-F
